Gene lists read by software from the paper's tables and supplementary files (Rummagene). Names were converted to human gene symbols, whatever the organism studied; row order is not kept.

Genes (168): CELF1, TUT1, ANP32A, ETV3, EIF3E, DIO2, FLRT3, ARNT, EPM2AIP1, CHCHD6, EFHD2, CSF3R, LAMC2, EIF1AD, EMP3, NTS, CMSS1, AKR7A2, ATP6V1E1, ARHGEF2, DNAJC7, CABLES2, BMP1, BEND7, QPRT, ATP5PB, CLPB, BPNT1, DDX46, BCL6B, COPB2, CHEK2, AP1S1, ANKRD11, CHORDC1, ARHGAP27, CHMP4B, CD274, ARHGEF19, CAPZB, CTNNA1, EFNB1, CFL1, ANKFY1, CCNL2, HDAC9, BCLAF1, ANAPC13, DEGS1, SLC35F6, CD44, B4GALT1, AQP3, BCAS2, ALG2, ARHGEF1, COPS4, COX4I1, CDH2, ID2, NCDN, CLNS1A, NEDD9, EPAS1, BAX, DCAF13, CASP8, CCT4, ANKHD1, ESRRA, APLN, CCDC50, BMP4, ENO1, TBL3, SEMA3C, CEP63, MGRN1, ESCO1, ARID1A, MAPK13, CCL5, ACP5, FASTKD2, ARID5B, AKAP1, CDKN1B, ATF4, ALB, CUL9, CRBN, CD2, FAM241B, BCL10, BCAR1, AP2M1, POP7, EIF2AK3, LATS2, ARRB2, ATF2, ATP6V0A2, C9orf78, ACLY, HELZ, CCDC88A, CSRP1, AREG, BECN1, ALCAM, EGLN3, CDKN3, ARHGAP19, PHF12, DUSP10, BMPR2, LITAF, ZNF502, EXOSC2, ATP6V1H, CAMK2D, CCL22, AGO4, CPNE7, DHPS, HNRNPL, IRF2BP1, CDC37, HNF1A, CDCA5, CRK, CALB2, CHMP1A, CSTF3, CD74, AXIN2, H1-2, DPP7, CRTAP, GMPPA, ARPC3, DUOX2, ATXN1L, ATP2B4, CASP4, ANKZF1, MPND, APOA4, DCTPP1, CXCL2, CCM2, RRP1B, ATP6V1F, C3, BSDC1, ATP6V1B2, DCAF16, PSMA5, PHAF1, ATP6V1G1, COX5B, ATAD2, GRK3, AKR1C3, CD69, ALG9, INO80, DAPP1
Column: srep17386-s2.xls-S5-Unnamed_6
Caption: Supplementary Tables

Genes (171): DKK3, FBL, ATP6V1D, RNF139, CLDN11, GALNT10, BIN2, CDR2, EIF4EBP1, CLU, ARHGEF25, AP2S1, FANCG, ANAPC2, CRLS1, INO80B, FBXL6, TNXB, CDK11A, BMPR1A, APH1A, CCR7, APOC1, C5AR1, ARL6IP6, DMWD, CKS1B, CKAP5, CBX4, APPL1, AP2A2, BDKRB1, NEXN, CNDP2, CXXC1, BATF2, ECSIT, IRF3, ARL2, FKBP4, ATF4, EPHB3, DCN, F11R, BAG3, UGP2, H2AC6, ARHGAP32, BPTF, RABEP1, HMG20B, EIF2B1, C1QTNF1, AKAP12, DNAJA1, RMC1, BCL2L1, ARID1B, C2, ATP5PO, ARHGEF7, BTG2, BAHCC1, SOCS4, ARL14, CD34, CPNE1, ALDH3A2, IMP3, DBT, EMID1, APEH, BHLHE40, EXOSC3, EIF3A, ANXA1, FCGR2A, CDH3, CDK5RAP1, CD48, BID, ELF1, NUFIP2, CIAPIN1, CHMP1B, DUSP12, ROCK2, DUSP2, BIRC5, CALD1, BMS1, HLTF, USF3, NUDCD1, FIG4, ARPC5, MICU2, ASB7, COX7B, CABLES2, PSMA6, HIPK2, COPS6, CENPM, FBLIM1, CTCF, RASSF2, MRPS35, ARHGAP9, RCOR2, RPL14, KHDC4, CNRIP1, LSM2, CD2BP2, CLASP1, DAG1, APLN, CWC25, CXCR1, C14orf119, GPAT4, ELP2, C5, ARPC4, CEP350, CCT5, CPS1, DTX3L, ADA2, CUX1, TRMT61A, EFTUD2, BCHE, MORC2, GCLM, DDRGK1, CA11, OLFM1, CTSA, DMTN, NEDD4, CCDC59, CARD6, CD38, CISH, CNP, CYTH2, GABPA, HADHA, LIN37, ERAP1, CRAMP1, ANP32B, FLCN, DES, CHD2, FMNL2, CAB39, BMP4, CCNG2, ARL6IP5, RPP14, ADAM19, MARF1, COG2, BMP1, ELMO2, DDX42, ATL3, AKR1B10
Column: srep17386-s2.xls-S5-Unnamed_7
Caption: Supplementary Tables

Genes (165): ARL6IP5, CD59, DNAJC2, CYTIP, BCL2L10, FRG1, DCLK1, GYPC, USP21, REPIN1, CNOT11, S100A2, HNRNPU, CBFA2T3, GIT2, BAZ2A, DAAM2, MRPL15, COG3, EIF5A2, GCN1, CUL2, ERG28, CCR1, TFPT, NCOA3, ATE1, ZNF219, BIRC2, ANPEP, OSBP, EIF3D, RMP64, LCN2, CTDP1, CKS2, CREB3, CARS1, KIF21A, MTDH, H2AC25, CFAP68, RSRP1, CD58, GABARAP, CENPB, MAP2K2, H2AC14, ATP6V0E1, FBXO4, MDM4, CIITA, NOTCH3, COPS7A, CDC27, GCDH, CUL4A, KIAA1191, HLA-A, DDX27, LSM3, ASPSCR1, CCNT1, RNF26, TCAF1, CTNNB1, BST2, HOOK2, CHD9, CCS, BTG3, RPN2, CCDC149, BTG1, CCN1, CCDC47, CTTNBP2NL, CTSB, IRF7, BASP1, ERLIN2, CNRIP1, FKBP2, ARF3, IRF5, CSNK1A1, EIF2B2, CD70, RPP25, CXCL16, ALDH2, CDH5, BPNT1, ARL14, CD69, G3BP1, EXT2, PSMA7, ATP2B1, CAB39L, DCLRE1C, FBH1, ARID1B, FIP1L1, ATM, APOC2, FGR, EPB41L2, KPTN, ELP4, DCTN2, CNOT8, IFT38, EPS8L2, BMAL1, LDB1, CWC27, ATXN2L, ATF2, LMO2, CPSF4, BCAS1, HOXB6, COG7, CDK4, CREB3L4, CD19, CCNL1, FLNB, CCL20, CRKL, DUSP22, POLR1G, ARFGEF2, DEAF1, ETS1, GNA15, GATA2, AKR1C3, C5orf22, KRT18, DLL4, RPL27A, DIDO1, CLN3, ADCYAP1, PAX8, BCL3, CAP2, BAZ1B, ARF6, COMMD7, EPN3, CENPN, DCP1B, BAG5, EFHC1, CHMP2A, NME7, ANAPC5, ELOVL1, ENY2, C4BPA, SERPINB1, DPH3
Column: srep17386-s2.xls-S5-Unnamed_8
Caption: Supplementary Tables

Genes (159): BAIAP2, ATN1, CALCOCO1, BIRC3, EIF2S1, LAT2, LYL1, EIF2B3, FAM171A1, FARSA, CEBPB, ETV4, MTHFD2, COL12A1, NUDT3, CALU, ANXA9, CKB, BCL2L11, CTSF, BATF, HOXB7, DNM1L, ALS2, CPSF7, DDX17, HAUS5, CIRBP, FBXL19, NR0B2, LSM4, ERG28, DTL, CITED2, NCOA6, COCH, SAP130, DMAP1, EGR2, CD86, FBXO31, ANAPC7, FKBP5, DCP1A, LIFR, ENTPD6, ALDH1A1, ASPH, HDGF, CD2, PYGL, RIGI, CLCN3, ATMIN, CREB5, GNA13, GEMIN4, HSPB8, ERBIN, CCNB1, CORO1A, GABPB1, COX5A, BCAR3, RHOT2, FBLN1, FLAD1, FLNC, CAV1, FUBP3, NGB, CRK, GART, CHKA, PSMB1, CSK, GOPC, BCL9L, TMEM259, DARS2, NEDD4L, CD93, SDF2L1, RACK1, CSNK1E, ANKRD13B, NACA, DDR2, MBD6, DCUN1D4, SACK1H, EIF3E, TRMO, RPL4, HRAS, CD4, FAM76B, CD46, CHMP4A, FBXO4, GNB1, GEMIN7, NFYA, BARHL1, HCFC1R1, INTS6L, EIF5A, CDK6, GTF3C6, RAB5IF, H2BC9, LIPG, ARVCF, BIRC6, MON1A, ARID4A, GNPTAB, COX6C, DUSP4, CAMSAP1, ZFTRAF1, MDH2, ERCC1, CDCA7L, C1RL, CRYAB, ISG15, EXOSC5, MAP3K14, CA9, COLEC12, EDC4, DCP2, ATIC, BTF3, HIPK1, PRKACA, BCL7C, CDK3, RPP30, EPN1, PCGF2, ZNF462, EDC3, STRIP1, DMWD, EXT1, CLN3, ZNF598, GOLGA5, CLPP, ATXN3, STMN3, BANP, CD99, HLA-B, DNASE2, DDX27, DOHH
Column: srep17386-s2.xls-S5-Unnamed_9
Caption: Supplementary Tables

Genes (160): BRD2, DCK, DDX6, DOCK9, HCFC2, CYTIP, COL8A2, EBF1, FAT4, GSS, DUSP5, ING1, CAMTA2, BCL6B, MCRIP2, CLK3, DCAF17, INTS6L, HYI, PCBD2, RAB13, EHMT1, DOCK4, ATG16L1, GATA4, CNN2, CTTNBP2NL, ARL3, PSMB2, HPS5, CD22, CMIP, LYN, CDH1, BCL2L2, BRD9, PCSK2, EIF2B4, HSPA2, FEM1B, CHI3L1, FBXO46, FGFR1OP2, CDKN1A, ATP5MF, FMOD, NOC4L, CES1, CD55, MYG1, GPKOW, CD53, FICD, PAAF1, DENND3, NR1H2, EFTUD2, LSM5, PAPOLA, FEN1, BBC3, BCR, PAWR, GRB14, ANG, CACYBP, PASK, CCND1, H2BC12, FANCC, GTF3C2, FTO, MAST3, CRBN, EPS15, IL6ST, PHAF1, RPP38, PRPSAP2, AP1B1, PCYT1A, HSDL1, NEDD8, EZH1, GSTK1, MAP2K1, GNAI1, DDX18, CBX3, GORAB, GLA, FGD2, PRPF18, HLA-C, FOXF2, CNRIP1, GOLPH3, COMMD4, TEDC1, DHX9, CNTROB, HOXA10, EAPP, PECR, PPARG, DEAF1, RPL5, CRADD, CEP290, DCPH1, GCC1, CEP295, CNIH4, C2, CAP1, DBNL, CBLB, CNOT6, CHMP4B, H2BC21, COL13A1, GCLM, BCS1L, C1QBP, CSTF3, FAF1, PDE3B, CHCHD3, FBXO28, PFDN6, CBY1, SMS, CTSS, LXN, ZNF747, GLB1, TAF1D, CASP1, GALNT1, APOC2, EPC1, KSR1, RPL10A, IGFBP6, VSIR, ERH, DYNC1H1, SGCD, HOOK3, EIF3F, SEC13, ARGLU1, DIP2A, BTBD10, MACROH2A1, DHX58, CDIN1, ATP2A2, CCNT2, MC1R
Column: srep17386-s2.xls-S5-Unnamed_10
Caption: Supplementary Tables

Genes (157): CYTH4, APOBEC3B, KMT2E, NTF3, IP6K2, FDPS, GRB2, MAP2K1, GGA3, DCAF6, HLA-E, GATC, PDZK1IP1, CSTA, CHMP6, FUS, BKGD, MAP4K5, BUB3, EIF2A, RPL13, GOLGA2, BLOC1S3, GOSR1, CAD, CRLF1, MRPL38, GALNT5, CDO1, LCMT1, GTF3C5, DTX3L, GNAI3, CAMTA1, CRYZ, DPP8, PIKFYVE, CES3, DHDDS, DERL3, GMPPA, HARS2, TCF3, USP2, CCND2, FAF2, BTBD1, FBXO9, BUB1B, HCN3, LSM14B, CISD1, GAPDH, BCAR3, ILF2, DARS1, C4BPB, CEBPE, FRMD6, ATG16L2, CEP170, NR1H3, H1-0, PLXNB2, CLCF1, DOCK10, CDC42SE1, PSMC2, BEND3, DEK, EBF3, DLG3, NDUFS7, PILRA, DAXX, DDX31, ERG28, CAPZA1, PCMTD1, FTO, KIFC1, HSPA6, IQGAP1, FHOD1, GTF3C3, EIF2B5, APOH, GUSB, C6orf47, EIF1, COPE, CSNK1D, BRMS1, CASP10, FOXJ3, SPINT1, MAP3K11, C9orf78, SNAPC5, HSF1, GABPB2, FANCF, EIF3B, QRSL1, CLP1, CD63, HECTD1, H2AX, COMMD4, EI24, LSM7, MTUS1, COL18A1, SLIT3, HBP1, ATR, PIGX, LGALS9, RPL6, CARM1, FBXO5, PIK3CA, CD48, HGS, ZNF768, CCDC59, EPS8, BID, PSMB3, DDX47, KLF9, SRP19, DIS3L, CNPY4, CLEC11A, COX5A, PTMS, ITPR3, G3BP2, CEACAM1, RAPGEF3, CDC5L, KLHL22, PACSIN2, DUSP6, KIF1B, RPL10, GPBP1, DYNC1I2, RHOJ, CUL4A, CDCA3, GADD45A, PCF11, EIF3G, ARSL, POLR3A
Column: srep17386-s2.xls-S5-Unnamed_11
Caption: Supplementary Tables

Genes (153): CDCA4, RPL9, DYNLT1, EIF4ENIF1, LSM11, PNRC2, CTSH, NR3C1, EVL, CD53, HERC1, FIBP, CREM, CHD7, SIGLEC10, VBP1, ISG20L2, GTF2A1, FCHSD2, CD7, PDLIM1, HAVCR2, EIF2S2, EIF3K, GUK1, DECR1, HSP90AA1, CCND3, JPT1, GPRC5C, ELMOD2, PSENEN, MACROD1, FXR2, CCL2, ARHGAP5, DXO, CEACAM6, FANCG, PPIL1, SBK1, GTF2B, EGLN2, HTR2B, CCDC186, DNAAF5, RFFL, CHD1L, CAMKK1, ASB13, ELF3, CLTC, PRDX6, PLK3, C2CD2L, HOXB7, BTRC, CEP250, RAB13, CFB, MYO7A, MAP2K2, GNG7, RPL11, VPS11, MCM2, PHF20, FYB1, DCAF10, PARP9, NPTX1, ATG2A, EEF2K, GATA3, EIF2AK2, NAGK, PTBP1, CSPP1, SHQ1, MYD88, IFRD2, SASH3, CEBPG, PSMC4, JUP, MED23, EPB41L1, FOXK1, CD55, RARA, EAF2, GAA, GMEB2, BMF, MDM2, COL5A3, CLDN6, PDE2A, COL16A1, HPCAL4, IFNGR1, MEPCE, DUSP23, GNG11, IL12RB1, HRH3, CDC42BPA, DICER1, EMP3, EFHC1, FIS1, DIAPH1, KMT2A, CCN5, NOP10, MITD1, CHERP, BRI3BP, IRF6, CAMKK2, GLYR1, HACL1, LYPLA2, CASP2, MRPL58, MMP24, DNAJB4, CC2D1A, BZW2, GAS7, GGH, EXOC1, TUFM, IER3, C1orf174, DGKA, SIRAL1, FOXK2, DHCR7, CIDEB, PSMB4, BRMS1L, GPC6, PIWIL4, DLGAP4, CALM2, FBXW2, ENKD1, COL1A1, DAB2, CISD2, LPAR2, RPL19
Column: srep17386-s2.xls-S5-Unnamed_12
Caption: Supplementary Tables

Genes (151): HIGD1A, H2AZ1, MSH3, FBXW7, DKK1, NPC1, HSPA14, MMRN1, FANCL, DST, SCAMP3, SRP54, ZBTB47, PSMB6, PLTP, DHX16, CHRAC1, ORAI3, INPP5D, MAP3K4, GPR183, CSTPP1, UQCRC1, FCHO1, FASTKD5, MCM4, DGCR2, GCNT1, BCKDHA, MLLT1, MRPS14, RPS3A, CBLL1, CACYBP, FKBP8, KDM3B, IP6K1, RAB29, MCM3, EXOC3, CFP, CD58, CLTB, PTPRF, HINFP, CCNK, GAPVD1, CD79A, WDR48, CHEK2, EFEMP1, COL1A2, KCNE4, HSPA4, HERC5, AFDN, HIC1, PRORP, EIF3M, GPT2, STK10, MX2, CILK1, COTL1, FTL, RPL22, DLX2, HMGA1, LUC7L, COL7A1, EIF4EBP1, BNIP1, GLYR1, MGLL, CDK12, ATG3, SYK, C2CD5, COL6A1, VPS16, COL18A1, DCAF16, GGA2, MRPS33, STX18, EI24, CANT1, CASP7, INTS1, HDAC6, E2F6, PNP, HIRA, ISCU, PISD, SCGB3A1, CDK5RAP2, RPL12, PCNP, ISYNA1, PLCG1, CD40, DUSP11, KCTD3, ENTPD1, PTOV1, EHD3, MEF2D, ITGAX, PSMA6, RARG, GOLM1, H2AZ2, NPRL3, WASHC3, COG1, EXOC8, DCLK1, PSMC5, LRATD2, GRK5, CENPU, FOXRED2, PCCB, CDCA8, CASP6, RGS5, MIDEAS, RPRD1B, DNAJC21, COQ9, MYL12B, DNAJC11, IL2RG, CSF1, GDI2, PES1, CIDEB, SERPINB1, DRAP1, ITFG2, IFNGR1, CNOT1, F2RL1, CUL5, CDIPT, CDK1, HNRNPD, IL34, SPIN1, CDC42
Column: srep17386-s2.xls-S5-Unnamed_13
Caption: Supplementary Tables

Genes (151): RPL15, HSD17B14, HSPA13, COL17A1, ERP44, TGFB2, DOK1, PPP3CB, PIGO, DIP2B, C11orf68, IL6, CLDN2, RPS6, CFDP1, IRF8, DYNC1LI1, L1CAM, JAG1, LAP3, DHX8, IDH2, ZNF652, FAHD1, FTSJ3, HMBS, DDOST, PBK, CBX5, CDKN2C, RRP8, DPM1, FUZ, FKBP14, TYROBP, EXOSC9, BAZ1A, EXOC4, ICAM2, SNRNP70, COL6A2, HSP90B1, DCPH1, CLDN5, VPS41, C2, CELF4, NONO, GGA1, ERBIN, PDCD6IP, HNRNPA0, ING3, HERPUD1, CRABP2, CCDC137, RNF139, SSR1, PDE6D, GAA, HAGH, CDK3, CDR2, GTF2I, ACKR3, HERC6, HSBP1, MMAB, PSMB7, INTS10, NRSN2, POLR1C, DNAJB6, YIF1A, GORAB, FEM1C, BNIP3L, METTL1, RPL23, KLHL42, STK17B, MADD, TMEM214, MTERF4, MPDU1, CDC42EP2, POLR2I, DDX11, CD79B, EHD2, PANK4, CRYZ, PEX19, NAGPA, FGD6, CCDC71, PICALM, PTPRK, RBCK1, PSMD1, DCAF17, CST3, PIM3, IGFBP4, COIL, EFHD1, COMMD2, ATG4B, SAFB, FZD5, DCTN2, RAB8B, CD164, LACTB, MCM4, WDR70, LCMT1, RPA1, GTF2E1, COL3A1, HSPB8, IRF1, PDE4DIP, LYPD3, HMGXB4, OPA1, CHKA, CDC42SE1, HMGN2, MSX1, MTF2, NDUFS2, HSPB1, CAPG, HBB, NCK1, EIF4A1, PITPNC1, CREB1, CWC22, PARP14, CASP7, PRPF31, PGC, KLF5, JPH1, IPO13, TASP1, FGR, ELN, GDF15
Column: srep17386-s2.xls-S5-Unnamed_14
Caption: Supplementary Tables

Genes (144): PPIF, LYPD6B, CSF2, TUBA1A, NUP54, CRTC2, POC1B, CELF3, CENPF, KNL1, RBM45, IMMT, MRM1, CNNM3, MYH10, HCST, EID2, MINDY1, PDCD10, CYB561D2, IL7R, PKNOX1, TOX4, C4BPA, HNRNPAB, ZNF593, CSF3, GTF2H2, IMP4, CARD10, TP53RK, LRRC47, RPS8, GINS2, CLMB, COL4A1, CUL2, CD8A, DDA1, HDLBP, INTS12, ATG5, KMT2C, LAPTM5, KLHL3, PRPF19, GNL2, METAP1, PCNA, GPX4, TESC, CREB3L1, CDK10, RASIP1, POLRMT, GPD1, DCXR, ERF, F2R, CSE1L, PSMB8, RPL23A, RPL18, EGFL7, REL, CLIC1, NCOA7, PSMD9, FKBP1A, MICAL1, IFI27, RXRB, SLF2, FAM32A, GDF15, PSMD12, SNRNP27, CYB5B, DDX23, ERBB2, ZNF384, MFSD1, CDX2, STC2, LONP2, MRTO4, DSCC1, KDM3A, EIF4A2, LMNA, CRELD2, KAT2B, PPM1B, ECSIT, PDCD2, CEACAM5, CDK4, INSIG2, EBNA1BP2, PGGT1B, GNG12, FMNL1, NR2F6, DPM3, TJP2, PEX10, PJA2, COMMD7, DDR2, CHPF, SP110, KRT8, JOSD2, DNAJB5, HCFC1, PLEKHJ1, CADPS, ENOPH1, SMCR8, NARS1, SLC12A9, SDAD1, IRGQ, DYNC2LI1, GM2A, CASP8, HLA-DMA, PLD3, ITGA4, NUP214, MRPL39, CDK2AP2, KDM4B, PCYT1A, OSBPL10, MCM5, PCDHB5, UQCC3, EXOC6B, SAFB2, ADA2, RPL41, TOGARAM1, IPO5
Column: srep17386-s2.xls-S5-Unnamed_15
Caption: Supplementary Tables

Genes (142): MRPL20, E4F1, COPZ1, CYP1B1, RPL21, LNX2, EIF5B, PSMD13, FN1, CASP9, CYP51A1, PRMT2IP, MCM7, CEP55, MMP10, CIT, CFL2, DNM1, PPME1, IL1R2, TCTA, ETV3, SRRM1, LMO7, PRPF6, POU2AF1, FAM107B, ICAM3, NECAP2, CTH, CIZ1, CELF2, LILRB1, POLD3, CWC27, HES6, CNST, SAFB2, MSL3, RPL27, TASP1, DYNC1H1, KIF2A, JKAMP, TMEM161A, PDCL, GRHL2, ATG7, RAD51, HLA-DOA, EIF4A3, MRPS15, FNTB, DHX38, RBM42, IPO7, CHCHD4, KDM5B, SP100, EML3, LPAR1, MED1, GIN1, ITSN1, PYCARD, SLC4A2, TXNL4A, RSL1D1, IFI35, CA4, DGAT1, MED11, GRN, PPP1R7, IPO4, CDK5, NAPA, ETF1, FBXO38, FOXP1, XBP1, MTHFS, CFLAR, HBB, FNTA, CEP57, MBD1, HNRNPC, PEX13, FAM53C, FLCN, GNPDA1, GSR, U2AF2, ZFAND3, RHOC, COL4A2, NPLOC4, CEBPE, ZNF365, HNRNPA2B1, CHRNG, DCAF10, CTSE, GNS, PSD3, RBCK1, INTS3, KIF14, AGO3, PEF1, DDB2, CEP170B, SORL1, ITPRID2, HMGXB4, ITGAL, RPL7L1, SELENOP, NXF1, PPIL4, TCF7L2, CA2, TRMT1, GLIPR2, HM13, NDUFA10, OLFML3, PRKCSH, LGALS3BP, CDC14B, HECTD3, MRPL1, NECTIN4, HSF4, PRPSAP1, COMMD8, PRKAR2B, RWDD3, DNMT1, CXCL16, IRF2BP2
Column: srep17386-s2.xls-S5-Unnamed_16
Caption: Supplementary Tables

Genes (137): MED16, HGD, CHD3, ITGB4, DHX40, DCAF7, GALNT2, MACO1, RFC4, DAD1, ENTR1, CLDN6, HLA-DPB1, LCP1, DENND4A, INTS4, ONECUT2, MED10, PTK6, ZNRD2, TTC1, FZD2, DPP10, RAB3IL1, PDAP1, DDIT4, CTSC, RAF1, TCN2, NCK1, GPX1, CS, DOK5, FOXL1, PCOLCE, FAM120B, EIF4B, CHAF1A, KLB, ERG, YAP1, PPP2CA, HNRNPH2, GTPBP4, STAT2, ERBB2, MYL6B, PRPF8, FNBP4, HELQ, CHGA, DMBT1, S100A13, STOML2, MRPL54, GNL3, CUEDC2, TINF2, IL1B, OLA1, TRIM10, IFNAR1, LRRC41, MRPL10, COMMD9, FOSL1, RAB3D, PSMD3, MT2A, MCOLN1, RAMP1, RPL24, CDK6, FKBP10, COL5A1, EML2, LCK, MRPL3, FOXP2, PEPD, PPL, RRS1, CLIC2, PEX16, RPL27A, LRRC1, PJA2, CXXC5, MTMR6, ILF3, KIF3A, UBE2S, CEP164, NIF3L1, DDX54, IPO8, GNS, RNF126, DFFA, DIAPH2, PTPN12, PPARD, HP, SLC4A1AP, SMUG1, COX7C, NFE2L2, ZMYM4, TEAD4, IFI6, MCM8, PPP1R11, MMAA, MMS19, NR2C2, NFKBIZ, CDC16, FASTKD1, DNMT3A, ATP5F1B, JAM3, HCLS1, LPP, FOS, LSM4, NDUFA8, CANX, TDG, GALNT14, PTP4A2, CLASP2, THAP3, CADM1, CAPN2, IPO13, GHRL, CD5
Column: srep17386-s2.xls-S5-Unnamed_17
Caption: Supplementary Tables

Genes (132): CD82, DPYSL2, GPX1, RTN2, PEA15, CAMK2N2, SIN3A, PABPN1, DNMBP, CIAO2A, MAX, SOX9, CLIP2, MED11, CHRNG, ITGB7, NFYA, TUBGCP2, NUBP1, DGKZ, RAP1GAP, SAE1, TIMCC, COL5A3, HEXA, GNB2, PPP2CB, NOL8, DAPK1, GTF2H3, RAB33B, TBCB, UQCC1, DENR, SBF2, DEF6, FAF1, SNX18, DNAJC8, RNF14, EPHA4, NCS1, HNRNPR, HDLBP, USP4, FST, PDGFRA, NF2, RRM2, HEBP2, LYL1, HS1BP3, CSDE1, LSR, FOSB, DKKL1, HOXB5, COMT, RPL31, MPP1, MARF1, RAX, KPNA1, ATPAF2, PSMD4, NAE1, ELL2, CDC20, PHPT1, PAXBP1, KSR1, CHMP7, GTF3C4, HLA-DQB1, PUF60, HIVEP1, CHGB, SEC61B, RAB4A, TMED10, NR3C2, CPVL, SGTA, NOL10, TOP2B, NUCLEOLIN, LSM2, FA2H, TM9SF2, WASHC4, NUDT18, KRT6B, LUC7L3, LIPE, GMCL1, KHDRBS3, KBTBD7, IFT20, UFC1, CYBA, DNMT3B, MYC, PTPA, TSPAN4, RPL26, SVIP, HVCN1, DET1, IFIH1, CNOT7, FOSL2, INTS5, CXCR3, CXADR, RASSF7, STRADA, LRRC32, DGCR8, LSM5, SP3, MMP1, CDKN1A, EIF4E, PEX3, G2E3, MRTFA, CCDC117, FGFR1, MNDA, DYRK1A, NDUFS4, MRPL11
Column: srep17386-s2.xls-S5-Unnamed_18
Caption: Supplementary Tables

Genes (130): MED13L, COL6A1, GJB3, HNRNPDL, CNOT12, ECE1, LYPLA1, PCGF1, DGAT1, EBI3, DEDD, GDF5, MYO1B, ECHS1, MAP2K7, MAL2, DNTTIP1, MDH1, HLA-DRA, JCHAIN, ISOC2, CIB2, SLC1A4, SPAG16, TRAPPC4, MAP2K3, TXNDC11, FCHSD2, KLF3, DCTN4, INPPL1, RNF150, TRIM28, KPNB1, GREM1, HK1, KLHDC10, CBS, DHFR, CCDC127, NXPH3, WASF2, EIF4E2, PMF1, NDC80, NDOR1, DSTYK, NGB, PRKAR1A, EGR1, SAMD9L, LAMA2, HIBCH, DPYSL3, PBRM1, RBM17, EVI5, MRPL12, SYVN1, RSU1, PRCC, PMP22, TRIM69, LSP1, NEDD8, HMOX1, TMED1, XPO6, CPAP, CSF2, RELN, PECAM1, SUDS3, NAE1, FAT1, CDC26, PNN, INTS7, UTP18, COPS6, SPRYD4, RPL28, RPL37, FHL1, NCKAP1, IQCE, MINPP1, RASA3, GMDS, DLG4, MAML2, PKIG, GPR183, DRC4, CDKN1B, PTPN1, IFIT1, DHX58, RASGRP1, FOXA2, PSMD5, EIF4ENIF1, SMARCD1, LEF1, PPP2R1A, LLGL2, FREM1, PAICS, CORO1C, GRN, UFSP2, MED27, DHX40, GTSE1, MAPK1, NFYB, KHK, RTCB, CHTF18, MPHOSPH8, OLR1, SLC12A4, ORAI1, SPAG5, DNAJA1, MXD4, DDAH2, PRKRIP1, EPS8L3, NOL3
Column: srep17386-s2.xls-S5-Unnamed_19
Caption: Supplementary Tables

Genes (129): ZNF227, UMPS, DMPK, TAMALIN, SPATA20, LAMB3, MS4A7, CSTF1, NFATC3, KLF13, HEXA, PRUNE1, REV3L, HTRA1, CDKN1C, TMT1A, MAN1C1, TRPM7, SPTLC2, GNPAT, GNPTG, COL13A1, PLXND1, TAC3, WDR7, IFITM2, EDN1, POMP, ID1, MME, TTF1, CCDC12, COX17, IQGAP3, ORMDL1, RPL29, EEF1D, DHRS1, EED, PPP2R5A, LEMD3, EHBP1, PVR, STAT1, PPID, PSMD6, ECT2, DMBT1, SPTAN1, IL6ST, SINHCAF, GBF1, EIF4G1, EMILIN1, POLR1C, MRM3, LOXL3, DEDD2, RECQL, GSN, PHC2, FCMR, ROR1, CLCN7, MRPL15, SEMA3B, MAPK14, RASGRP2, MAP3K12, NPRL2, HNRNPUL1, HAUS2, STAM, CDC27, LNX2, NR1D2, SUN1, NUMA1, MYO1D, CCT7, NPAT, UNC13D, FNBP1, LIMS1, RAVER1, RNF166, UBR1, COP1, EDEM2, CMIP, PLA1A, ST14, COL6A3, TIMELESS, DDIT3, EIF4G2, KRT23, NUCB1, DNAJA3, IFIT3, MCUB, HP1BP3, PTGDS, DYNC1I2, RPL37A, PRRC1, ZGPAT, MED15, ORC3, PCBP2, MED16, MAP3K13, EPB41L2, INTS8, NCF2, COX6A1, ERBB3, UBAC1, KIFAP3, WDR82, MRPL45, PPP1R14B, HAS1, FBXO34, GADD45A, GATAD1, OBSL1, JADE1, NDUFB5
Column: srep17386-s2.xls-S5-Unnamed_20
Caption: Supplementary Tables

Genes (126): SF3B4, STAMBP, NUP133, IRS1, MRPL14, POLE3, MED17, IFIT5, RASIP1, FCHO2, ING4, DNM2, FARSB, PPP1R12B, CDKN2A, ZBTB4, PSME3, ZNF335, CTDSP1, RNF185, GADD45B, EHMT2, ID3, PDPK1, IKZF2, PMVK, RPL3, ELOF1, MRPL16, HACD2, NAV3, LRP11, HOXC4, PARD6B, NARF, ESYT1, HSCB, STAT2, LPXN, PALB2, EIF1B, EML4, USP32, DSP, NCKAP1L, REST, MIF, DYNLRB1, HEATR1, MRPL10, RHOBTB2, TCF12, SIAH2, WIPF1, KIAA0513, LOX, JADE3, SPTB, FGD6, CRYBA2, FLI1, EXOC6, DVL2, GNB4, KIF25, CEP135, LMCD1, SKA2, STRADB, DPP3, CCT2, NDUFS1, TK1, TNFRSF21, RPLP1, LDHA, UTP3, USP36, RABGGTB, COPS2, HDAC4, KLHL18, CRYBB1, ING5, EIF4G2, RPS6KA1, NUP205, CSRP2, PRPF18, PRX, OAZ1, ZNF410, LGALS9, PSMD7, PTPRU, GOLM1, NAP1L4, ELAVL3, CRY2, HSD11B1, QRICH1, HOMER1, CCL13, SUPT7L, SERPINF1, QTRT2, TGM2, GOLGA1, NYNRIN, RHOJ, DNAJB9, KLHL12, MAPK9, WBP2, RNPS1, PPP2R5B, EIF6, MAPK8IP2, COL7A1, RALGDS, LPAR1, POP4, FDFT1, CDC5L, PPRC1, NLRC5
Column: srep17386-s2.xls-S5-Unnamed_21
Caption: Supplementary Tables

Genes (123): FAM53C, EIF3M, MPHOSPH6, FYN, SFRP2, TOP2A, SKP1, CCL28, CDKN3, IFI16, MRPL17, ECD, CTR9, CXCL5, INSIG1, GADD45G, PCNT, ELAVL1, F5, IRF9, IRF6, VPS28, G2E3, YIPF2, CHD4, NGRN, KDM4A, RNF19A, ECH1, MRPL16, MAPKAPK2, DOCK10, PRPF38A, PDCD11, SLC25A20, ZSCAN9, RBP4, MAP1LC3B, IFT172, SRCAP, P4HB, STAT3, LY86, ZBTB5, PRPF4, CXXC4, PLA2G15, EIF5, PDS5A, SYNM, EME1, MED18, REV1, PRPF3, FADD, TPD52, PIK3R5, IRAG1, EAF1, ITGB1, MCFD2, PPP5C, R3HDM1, KEAP1, MYO9B, HOXB4, NRARP, CDT1, PLXNA2, POU2F1, FBXO22, HERPUD1, SMARCA1, STX4, HEATR3, ZBED5, RUFY1, PHB2, CTSA, PTPN4, LUC7L, MECOM, CYTH2, ERN1, SSRP1, RND1, LRBA, RPL35, NEURL4, ERI1, RPS10, HEY1, FERMT1, ZNF184, LEPROT, RGS12, PSMD8, IFFO1, WNT7B, RP9, ZNF766, INHBA, HIBADH, TINAGL1, RAB4B, CTU2, PPP2R5C, COX11, EID1, ETV5, TRUB1, MAST4, SEPTIN7, MAPK8IP3, RAB11FIP2, LAMP1, RGS10, SOCS2, LZTR1, NOSTRIN, PROCR, EPN1, FUBP1
Column: srep17386-s2.xls-S5-Unnamed_22
Caption: Supplementary Tables

Genes (118): NFIB, FAM135A, PHGDH, PNKP, STK11, JUN, MRPS12, NAP1L4, RNF216, HEBP2, LNPEP, RHEB, EZH1, FBXO32, DDX10, ZNF622, DBP, PIP5K1A, ZDHHC4, RAPGEF2, CCNC, EPB41, MAPKBP1, RABAC1, NUP210, RALGAPA2, RPS15A, KCNK1, CDT1, TAP1, RAD23B, SERP1, PECR, DCTN5, MED19, IPO9, NOP58, RBSN, DBF4, PSAP, MEOX1, RNF31, PSMB6, CYCS, SELENOI, ZBTB24, MRPL36, EEF1A2, GADD45GIP1, GATA6, NLRX1, UBR2, MVD, PCIF1, SRF, VPS37A, PPM1D, PLEK, TAGLN, MFN2, PKP3, PWP1, RGS12, CTSD, PIK3CD, HIPK3, MFGE8, SDF4, ETFA, UBXN4, IL16, MIF, NELFA, RIPOR2, FLYWCH1, HSPG2, RRP15, PPP2R5D, STAT5A, PTK2B, PSMA5, GNPNAT1, GRPEL2, DOCK8, FADS1, EEF1A1, PTAFR, GOLGA3, SART1, EXOC2, NCF4, CHD6, USP6NL, INHBB, EPO, RNFT1, ST3GAL2, KRI1, GRWD1, TFB2M, RLF, MACC1, SMARCA2, MCRS1, SYP, BLOC1S5, SH3BGRL3, KATNB1, ISG15, FOXL1, REXO4, MRPL18, NUP107, MARCHF7, RPL35A, DAP3, MIF4GD, GSDME
Column: srep17386-s2.xls-S5-Unnamed_23
Caption: Supplementary Tables

Genes (115): EPS15L1, MRPL21, RGS1, PUM3, VPS37C, FLRT2, SLC7A11, DHCR24, ETFB, ITGB5, RPS16, GPAA1, PTPN22, PI3, GRB7, IFRD1, EXT2, SECTM1, PTP4A3, PI4KA, MFHAS1, SYNJ1, ELMO1, RIN1, ITGA11, HNRNPM, SUPT16H, DDX5, LTBR, PHKB, SELENOT, PIK3CD, JUNB, UBR3, LGALS3BP, NOB1, MLH1, TMCO1, CKS1B, ITGA5, GPC3, MINK1, DDX1, HES6, MFN1, SF1, NBN, RNF34, ZNF143, MKS1, REPS1, MAOA, CHD8, TAP2, STAT6, MED20, NFIX, SRFBP1, KLHL42, HDDC3, POLR2A, FARP2, LAS1L, PLA2G15, NT5DC2, TLE3, RNF19A, DYNC1LI2, SERF2, SNRPE, DDX46, KCTD10, ORAI2, RRN3, MRPL40, KLC4, RPL36, RAP2A, NUP133, SMARCA4, PIP4K2A, MS4A1, LTA4H, EWSR1, TBX3, PTPN13, RNF130, TXNL1, DIAPH3, RGS16, PSMB7, ENDOG, DHRS2, MBP, SIRAL1, SNRK, NDOR1, RABEPK, ERP29, EFNA1, CDK20, TGFB3, RMDN3, GALE, NCAPG2, FDX1, RALGAPB, POLI, HES4, WWP2, LUZP1, IL33, ZNF746, PLCB2, RPL36A
Column: srep17386-s2.xls-S5-Unnamed_24
Caption: Supplementary Tables

Genes (113): MBNL1, TSC22D1, RGS4, RNF43, THG1L, DNAL4, IL7R, SF3A2, HPS1, PAPPA, PSMD12, RNF138, ITPRIP, ESPN, DLK1, NUP205, ZNF644, NIBAN2, PON2, MMAA, UBAC1, SLC9A8, MRPL27, RPL36AL, SYF2, ITGB1BP1, SOD1, LONP1, SMARCC1, PADI2, FUCA1, LAP3, CYRIB, MRPL4, STING1, NUP153, GALNT5, VPS37D, HMGCR, FAM50B, RNF7, RPS15, DHFR, RAPGEF1, ST6GALNAC6, PIK3CB, LAMA5, FAP, RPIA, RETREG2, NFIA, TRIM38, SIPA1, TAPBP, IL6R, POLR2B, PFKM, LTV1, JUND, RPS6KA4, STAG2, RAMAC, RPS18, RASGRP3, HLTF, SDCBP, RPL13A, MUC20, THAP11, BLOC1S4, ETV6, TOR1AIP2, RPL41, SNAPC2, MSH6, KCTD3, LRP10, MED23, FKBP8, FHL2, LY6E, DNAJB1, HSD17B11, NR2F1, MED20, KRT7, PRKCB, MACF1, WNT5A, GABPA, CKS2, PPP1CB, KLK7, EEF1B2, RAB18, ESS2, IL2RG, GSTA4, NPC2, RABGAP1L, EPRS1, MIPEP, PSME3IP1, UBXN1, PLEC, RBM15, CFB, SMARCA5, ZSCAN9, NDUFA11, MKNK1, SERPINE1, ZNF385A
Column: srep17386-s2.xls-S5-Unnamed_25
Caption: Supplementary Tables

Genes (110): RNF168, TFEC, PTPRJ, FBXO5, NRAS, FSCN1, GIPC1, PPA1, ZNF8, SKAP1, HOXA3, SLMAP, PKD2, PARP14, SMARCD2, RUNDC3A, ITGA7, VPS72, SOCS5, WRN, CHMP1A, MYB, POLR2C, S1PR1, GUCY1A1, PCBP1, COG4, HSP90AB1, GPX2, SGPL1, TOMM20, JMJD6, DNAJB2, CRABP2, UBXN4, SLC25A38, TRAPPC1, SF3A3, NUCB2, EVA1A, UNC45A, FUCA1, RPL7, PIGP, RNF5, SIRPA, RPS21, MRPL32, S100A8, MKNK2, DLK2, MYO10, KIRREL1, SP1, FTSJ3, MAP7D1, RWDD1, ERAL1, PIK3R1, FUT7, TAF5, VPS4A, FAM91A1, NBR1, UBE2L6, FKBP14, MRPS34, GABPB2, SEC61A1, FRYL, LSP1, MSI2, NDUFA13, SRP54, PTPN6, KCTD5, ADGRL1, TSLIG3A, HSPBAP1, ICAM1, HDAC7, DNALI1, IRF2, SPAST, LRRC14, REXO2, OLA1, THAP1, REEP5, OTULIN, PDS5B, PDCD6, NIF3L1, NAPG, LAD1, LETMD1, IFT80, RB1, MED27, DNAJC9, MAGED2, CXCL8, MED25, UCHL5, TBC1D5, MAPKAPK3, POFUT2, TYK2, TXNL4B, NUP160
Column: srep17386-s2.xls-S5-Unnamed_26
Caption: Supplementary Tables

Genes (105): SH3GL1, HES1, GLRX5, GATAD2A, ILK, SOCS1, RNASE6, PLCD1, PIGC, PDZK1IP1, STIP1, GMDS, SUB1, TTC19, TRAFD1, PALB2, RNF6, SKAP2, MCL1, WARS1, SGK2, ZNF467, PRR11, PHF23, DZIP3, ITGA8, FN1, DPYSL4, EZH2, GP1BB, FNIP1, NUP50, MBTPS1, SRGN, SMARCE1, WFDC2, MGAT1, PTPN7, KLHL22, XPO7, USP14, UBE2J2, FXYD3, PIK3R2, RBM25, GALE, MTRF1, HSPA1L, SLC1A3, GUCY1B1, NKTR, PIP4K2C, TIMM44, TLR1, CAVIN2, TNRC6A, MIA2, CLDN1, MX1, CTTN, FERMT1, RPS23, SF3B2, LIF, RINT1, STK24, COXFA4, MUTYH, DR1, HOXB3, LCN2, RPL7A, VPS4B, JOSD1, MMAA, RRP8, RNF170, SRPK2, HES4, PER1, OCLN, IRF4, SRC, GALM, IL1R1, MFSD1, MRPL37, UBXN6, MCRIP2, POLR2E, PANK4, IREB2, NCBP1, PMEPA1, MORN2, FAM193B, FBXO45, TRAPPC10, E2F4, MED27, RBM28, NRXN3, NME1, TBC1D1, LRRC32
Column: srep17386-s2.xls-S5-Unnamed_27
Caption: Supplementary Tables

Genes (101): NAT1, DMTF1, RPL8, LOXL2, RRP9, GLUD1, CUEDC1, PSME1, PLK2, EIF2B4, UNK, HDAC1, FZR1, PILRB, IFT172, MAP4, RSBN1, FOXO3, HLF, SNX17, SLC25A36, FOXK2, USP20, UPK1B, PRNP, PANX1, SVIL, PLCB1, UBE2Q1, POLR2H, ICMT, SF3B3, KCTD20, KHK, NDUFA6, NUP54, TLR4, STK11, MX2, RPS25, SS18, PPP1R12C, TM7SF2, SRM, GFM1, IFT80, GPATCH4, FZD2, MYC, MMP19, NFIC, SND1, SELENBP1, NCOA4, NCBP2, RSPRY1, GATAD2B, PPP1R3C, TCEAL1, RPS24, SPG21, IPO11, ITPR1, PTPN7, SYTL3, GRIN1, MOV10, RAPGEF6, HSPA5, TTF1, SGK3, PRMT6, OSBPL11, H2BC5, DRD2, KLRK1, IL1RN, PGK1, PBX2, STK25, MRPL10, TRAPPC2L, CTNNBL1, EPHA3, RCBTB1, FLOT2, SUPT3H, TPD52L1, UBAP2L, N4BP2, SUPT20H, ZFAND5, UFD1, MRPL43, STYXL1, MED28, MGST2, PRICKLE2, PTEN, DUT, NBN
Column: srep17386-s2.xls-S5-Unnamed_28
Caption: Supplementary Tables

Genes (99): GALNS, RAB11FIP1, NUP62, TADA3, SON, NCBP1, PEBP1, ANOS1, PPP1R13L, PPP1R1B, PTMA, RRP1, MMP16, MRPL46, TNFAIP8, RPS27, TTPAL, TFCP2L1, HSPA6, POLR2I, NAMPT, PLCG1, GRM4, PDCD4, LRRK2, TUFT1, THRAP3, PRMT1, TTC14, USP53, STK16, HSPB6, RPS6KA4, DSC2, EPHX2, GPN3, GGH, QTRT1, LCK, RFX5, ELOC, MYO5C, IQGAP2, FOXA3, STRN3, ZNF317, YES1, HEATR6, CUZD1, INPP1, SF3B4, ESYT2, GMPS, PTPN2, LPXN, OSBPL9, MED29, PNPT1, GRSF1, ITGB8, HIVEP2, GLI1, MED15, MRPL14, VCPIP1, TNS2, TRAPPC3, CUTA, NINJ1, PRP4K, NHEJ1, ZNRF3, LRWD1, NDUFA9, PDE12, IRAK2, SNTB1, KDELR1, MSLN, SDHAF2, NFE2L1, NKX3-2, RPS10, SIAH1, SMC3, ERI3, SFXN3, DYNLL1, VSNL1, UROS, VPS53, GLO1, SDCCAG8, PI4K2A, ST6GAL1, NMI, FASTK, GTPBP1, RAB34
Column: srep17386-s2.xls-S5-Unnamed_29
Caption: Supplementary Tables

Genes (92): TBC1D15, S100A10, PEA15, HNRNPLL, POP7, IRAK3, GLOD4, KIF21A, MN1, SASH3, MED4, PARP10, ESF1, ZFP36, PTPRB, MAP3K6, PARP14, PFN1, ST8SIA4, SLC7A6, TTC4, SNIP1, KLK10, UBALD1, PSMF1, EXPH5, TTC28, MACROH2A2, U2AF1, RABGAP1L, TBC1D17, NDUFAF4, HSPA8, RPS12, RPS6KA5, RAB11FIP4, NDUFA5, TRIM29, NFATC2IP, ISY1, PLCG2, ELOB, CCAR2, TMEM123, PPP1R2, FBXL18, GLB1, POMT1, MTMR11, DCAF8, TRAPPC4, RPS27A, TIPRL, HBS1L, USP1, NUCB2, HSD17B12, SLC25A11, TAF10, RAB38, E2F2, SF3B5, MCAM, GOT1, NCKIPSD, UNKL, NPR1, GBP2, MED23, RAB11B, GSK3A, GYS1, GSTP1, EPHB4, NLRP2, ZBTB17, PCDH7, YY1AP1, LY9, RPL26, ZC3HAV1, KIDINS220, ING1, NUP98, POLR2J, MRPL47, PFDN4, SYNJ2, MAML3, CEP170B, CX3CL1, MRPL24
Column: srep17386-s2.xls-S5-Unnamed_30
Caption: Supplementary Tables

Paper: PMC4671005 (part 5 of 8)
